Paper: PMC6822426
Source: Rummagene, which extracts columns of genes from supplementary tables. Genes are given as human symbols even where the study used another organism, and not in the table's order.

Column: 12885_2019_6175_MOESM7_ESM.xls-Sheet1-Gene
Caption: the impact of receptor inhibition on downstream proteins. While model performance suffered (R2Y = 0.3**7**)  Additional file 7: Table S7. Loewes additivity model values
Genes (19): SHC1, MAPK14, PRKCB, ERBB3, TSC2, MAP2K1, BRAF, YAP1, MYH9, GSK3B, PRKCD, BAD, RAF1, MAPK1, RB1, NDRG1, GSK3A, YBX1, MET
